Gene lists read by software from the paper's tables and supplementary files (Rummagene). Names were converted to human gene symbols, whatever the organism studied; row order is not kept.

Genes (339): HNRNPUL1 ACTG1 TUFM PDK3 EEF1A1 ESYT1 ETFB LUC7L2 PPP1CB LMNB1 AK2 YWHAB ILF3 RPL22 PHB1 PMPCB DNAJB11 FLG2 CAPZA1 YWHAZ SLC25A13 SERPINH1 TECR NONO DDX5 RP2 DSP ATP2A2 HNRNPA3 ATP1B3 PMPCA ILF2 MCM3 BASP1 HNRNPAB HSPA1B RCC1 LDHA LRP4 TMPO FRG1 PRPF31 SPINDOC ETFA RANGAP1 VCP EIF4B PTBP1 SARS2 ATP1A1 ALDH2 KPNB1 S100A8 SLC1A5 CPSF6 ERO1A DCD SEC61B PRMT5 NT5DC2 TOP1 TIMM50 CAP1 HSPD1 OAT FBL C3 MDH2 ABHD8 RAB14 CTTN GNAI2 S100A9 CCT4 TRMT10C HDAC1 RCC2 HNRNPF CLPTM1 PPIB MCM6 LMNB2 APMAP HNRNPR GOT2 CCT7 PTPN1 SNRPA VDAC2 CAT SSR4 ARL3 COX4I1 LSM14A HNRNPA2B1 TRIM28 AHCY TXNDC5 LRPPRC GNB1 IDH3A SURF4 SNRNP70 QPCT PRDX4 MCM2 PRDX3 PLP2 SRSF3 UNC119B EEF2 ATP5PO EWSR1 DHCR7 SLC25A5 WDR77 TMEM33 ALDH5A1 SPIN1 IDH3B PRDX2 RAB1B LRRC59 NDUFS3 RBM10 EEF1D ERBB4 GHITM PUF60 POLDIP3 LETM1 TFRC ERP44 RPS4X PPP2R1A DBN1 ACO2 RCN1 PRMT1 ATP5F1A ALB H2AZ1 DHX9 AIFM1 NADK2 TOMM40 SLC25A10 MTCH2 PLS3 PDIA4 CCT5 LDHB HNRNPL SEC61A1 PRDX1 PCBP2 SNRPD1 LMNA DDB1 HDHD5 HSPA8 VIM U2AF1 HSPA9 CLCC1 CS RAB21 MMAB CCT8 HNRNPM HSP90AB1 DSG1 SDHA ANXA2 RPN1 DDX17 SRSF1 TNC HSP90B1 SLC7A5 TUBA1B HSD17B10 CPSF7 PDHA1 TRAP1 CLTC FKBP8 MCCC2 DDX46 ACTR3 EIF1AX QPCTL YWHAQ PKM SHMT2 RPN2 TUBB4B MARCKS CIRBP SLC25A3 ATP5F1B RAB6A RUVBL2 TAGLN2 HSP90AA1 MAVS SLC25A6 GAPDH TXN C1QBP AKR7A2 MAT2B SRRT YWHAE HNRNPC HNRNPA0 PLEC HSD17B12 EEF1G GSR SAR1A HNRNPA1 SART1 RCN2 HSD17B4 UBA52 CFL1 BCAP31 RAB7A GLUD1 DZIP1 SDK2 ACTN4 PPA2 NFS1 ACOT9 HSPE1 GLUL RAB11A GPD2 TRIM21 NDUFAF3 CKAP4 OXCT1 DDOST UQCRC2 RPS14 ARL2BP MCM5 HRNR PRKAR2A HNRNPK RBM39 TOMM22 SFXN1 CPOX HNRNPD RPL38 MCM7 STK38 MARCKSL1 PFN1 EIF3I NUDT21 MTHFD1L CMAS CALR SDHB DLD LMO7 DDX3X TPM3 CLPX H1-2 P4HB CALU TMEM109 PDIA6 LRP1 SERBP1 ERH LLGL1 FLNA ELAVL1 U2AF2 RAB5C SFPQ GNAS PDIA3 LUC7L3 VDAC1 GSPT1 NUCLEOLIN PGRMC1 KHSRP VDAC3 STK38L KHDRBS1 ECHS1 ENO1 HNRNPU NASP SLC25A11 HSPA5 CNN3 H2BC11 H4C1 TAB1 GTF2I ALYREF RBM3 JUP SLC3A2 PHB2 MAGT1 UHRF1 RPL23 UQCRC1 PRDX6 HACD3 EIF4A1 AHNAK TUBB ACAT1 CANX PRPF19 VAPA PCBP1 EMD FUS PRKCSH HNRNPH1 NPM1 TPI1 HM13 GANAB MAT2A ALDH18A1 CNP
Column: elife-80533-fig4-data1.xlsx-AT_edit_Samples_View_Report_for-Unnamed_2
Caption: Excel table with mass spectrometry data from Arl3-Q71L and Arl3-T31N crosslinking experiments

Paper: PMC9831603
